Paper: PMC7950113 (part 3 of 9)
Source: Rummagene, which extracts columns of genes from supplementary tables. Genes are given as human symbols even where the study used another organism, and not in the table's order.

Column: mmc4.xlsx-6-WT_Comparisons-Unnamed_1
Caption: Supplemental Table S3
Genes (1885): AAAS, AACS, AARS1, AARS2, AASS, ABCB1, ABCB7, ABCD3, ABCE1, ABCF1, ABCF2, ABCF3, ABHD10, ABRAXAS2, ACAA2, ACACA, ACAD9, ACADM, ACADSB, ACADVL, ACAT1, ACAT2, ACBD3, ACIN1, ACLY, ACO2, ACOT7, ACOT8, ACP1, ACSL3, ACTA2, ACTB, ACTBL2, ACTL6A, ACTN1, ACTN4, ACTR1A, ACTR2, ACTR3, ADAMTS1, ADAR, ADAT3, ADRM1, ADSL, ADSS2, AFG2B, AFG3L2, AGPAT1, AGPS, AGRN, AHCY, AHCYL1, AHSA1, AHSG, AIFM1, AIMP1, AIMP2, AK1, AK2, AK6, AKAP12, AKAP8, AKT2, AKT3, ALB, ALDH16A1, ALDH18A1, ALDH1A2, ALDH1B1, ALDH4A1, ALDH7A1, ALDH9A1, ALDOA, ALG1, ALOX12B, ALYREF, AMPD2, ANAPC7, ANK2, ANK3, ANKHD1, ANKLE2, ANKRD17, ANKRD52, ANLN, ANP32A, ANP32B, ANXA1, ANXA11, ANXA2, ANXA3, ANXA4, ANXA5, ANXA6, ANXA7, AP1B1, AP1G1, AP1M1, AP1S2, AP2M1, AP3B1, AP3B2, AP3D1, APEX1, API5, APMAP, APPL1, APRT, ARCN1, ARF3, ARF5, ARFGAP3, ARG1, ARGLU1, ARHGAP17, ARHGAP21, ARHGDIA, ARHGEF1, ARHGEF2, ARHGEF5, ARIH1, ARIH2, ARL2, ARL3, ARL6IP5, ARL8B, ARMC6, ARPC1A, ARPC2, ARPC3, ARPC4, AS3MT, ASAH1, ASCC3, ASNS, ASPH, ASPSCR1, ATAD3A, ATAD3B, ATG4B, ATIC, ATL2, ATP13A1, ATP1A1, ATP1B3, ATP2A2, ATP2B1, ATP2B4, ATP5F1A, ATP5F1B, ATP5F1C, ATP5F1D, ATP5F1E, ATP5IF1, ATP6V1A, ATP6V1B2, ATP6V1E1, ATPAF2, ATXN10, ATXN2L, AUP1, AVEN, AZGP1, BABAM1, BAG2, BAG3, BCAP31, BCAT1, BCCIP, BCL10, BCLAF1, BCR, BCS1L, BIRC6, BLM, BLVRA, BMP1, BMS1, BOD1L1, BOLA2, BPNT1, BRAT1, BRIP1, BSG, BTAF1, BTF3, BUB1B, BUB3, BYSL, BZW1, BZW2, C1QBP, CA2, CACYBP, CAD, CALD1, CALM1, CALML3, CALML5, CALR, CALU, CAMK1D, CAND1, CANX, CAP1, CAP2, CAPN1, CAPN2, CAPRIN1, CAPZA1, CAPZA2, CAPZB, CARM1, CASP14, CASP3, CASP8, CAST, CAT, CBR1, CBS, CBX3, CC2D1A, CCAR2, CCDC12, CCDC124, CCDC47, CCDC50, CCDC6, CCPG1, CCT2, CCT3, CCT4, CCT5, CCT6A, CCT7, CCT8, CD2BP2, CDC123, CDC34, CDC37, CDC42BPB, CDK1, CDK2, CDK4, CDK5RAP3, CDK6, CDK9, CDKN2A, CDS2, CFAP20, CFL1, CFL2, CHAF1A, CHCHD3, CHD1L, CHD4, CHERP, CHID1, CHM, CHORDC1, CHPF2, CHTF18, CHUK, CIAO1, CIAPIN1, CIRBP, CKAP4, CKAP5, CKB, CKMT1A, CLASP1, CLASP2, CLCC1, CLIC1, CLIC4, CLNS1A, CLPB, CLPP, CLPTM1L, CLPX, CLTA, CLTC, CLU, CLUH, CMAS, CMBL, CMPK1, CNBP, CNDP2, CNOT1, CNOT12, CNP, CNPY2, COCH, COLGALT1, COMT, COPA, COPB1, COPB2, COPE, COPG1, COPG2, COPRS, COPS2, COPS3, COPS4, COPS5, COPS6, COPS7A, COPS7B, COPS8, CORO1C, COTL1, COX4I1, COX5A, COXFA4, CPNE1, CPNE3, CPOX, CPSF2, CPSF3, CPSF6, CPVL, CRELD2, CRLF3, CROCC, CRTAP, CS, CSDE1, CSE1L, CSK, CSNK2A2, CSNK2B, CSTA, CSTF2T, CSTF3, CTBP2, CTDP1, CTNNA1, CTNND1, CTPS1, CTSD, CTSZ, CTTN, CTU2, CUL1, CUL2, CUL3, CUL4B, CUL5, CWF19L1, CYB5R3, CYFIP1, CYFIP2, CYRIB, DAD1, DARS1, DARS2, DBN1, DBNL, DCAF5, DCAF6, DCAF7, DCD, DCPS, DCTN1, DCTN2, DCTPP1, DCXR, DDB1, DDOST, DDT, DDX1, DDX17, DDX19B, DDX20, DDX21, DDX23, DDX39A, DDX39B, DDX3X, DDX42, DDX46, DDX47, DDX5, DDX6, DEK, DENND4A, DENR, DERA, DFFA, DHCR24, DHCR7, DHFR, DHRS7, DHRS7B, DHX15, DHX16, DHX30, DHX36, DHX38, DHX57, DHX9, DIABLO, DIAPH1, DICER1, DIS3, DLD, DLGAP5, DLST, DNAJA1, DNAJA2, DNAJA3, DNAJB1, DNAJB11, DNAJB12, DNAJB6, DNAJC10, DNAJC11, DNAJC2, DNAJC3, DNAJC7, DNAJC9, DNM1L, DNM2, DNMT1, DOCK11, DOCK4, DOCK7, DPH2, DPM1, DPP9, DPY19L1, DPYSL2, DPYSL3, DPYSL5, DRG1, DRG2, DSC1, DSC2, DSG1, DSG2, DSP, DTL, DTYMK, DUSP3, DUT, DYNC1H1, DYNC1I2, EBNA1BP2, ECD, ECE2, ECH1, ECHS1, ECPAS, EDC4, EDEM3, EEA1, EEF1A1, EEF1B2, EEF1D, EEF1E1, EEF1G, EEF2, EEF2K, EFTUD2, EHD4, EIF1AX, EIF2AK2, EIF2B2, EIF2B3, EIF2B4, EIF2B5, EIF2S1, EIF2S2, EIF2S3, EIF3A, EIF3B, EIF3C, EIF3CL, EIF3D, EIF3E, EIF3F, EIF3G, EIF3H, EIF3I, EIF3K, EIF3L, EIF3M, EIF4A1, EIF4A3, EIF4B, EIF4G1, EIF4G2, EIF4G3, EIF4H, EIF5, EIF5A, EIF5B, EIF6, ELAC2, ELAVL1, ELMO2, ELP1, ELP3, ELP4, EMC1, EMC2, EMC3, EMC4, EMD, EML4, ENAH, ENO1, EOGT, EPB41L2, EPB41L3, EPHX1, EPPK1, EPRS1, EPS15, ERAP1, ERCC6L, ERLEC1, ERLIN1, ERLIN2, ERO1A, ERO1B, ERP29, ERP44, ESYT1, ESYT2, ETF1, ETFA, ETFB, EXOC1, EXOC2, EXOC4, EXOC8, EZR, FABP5, FAF1, FAF2, FAM120B, FANCI, FARSA, FARSB, FASN, FBXO2, FBXO22, FBXO30, FBXO9, FDFT1, FDXR, FEN1, FERMT2, FH, FIBP, FKBP10, FKBP3, FKBP4, FKBP5, FKBP8, FKBP9, FLG2, FLII, FLNA, FLNB, FLOT1, FLOT2, FMR1, FNBP1, FOXRED2, FSCN1, FTO, FUBP1, FUCA2, FUS, FXR1, FXR2, G3BP1, G6PD, GABPA, GALK1, GANAB, GAPDH, GAPVD1, GART, GBF1, GCLM, GCN1, GDI2, GEMIN4, GEMIN5, GEMIN6, GEMIN8, GFM1, GFPT1, GGCT, GGH, GIGYF2, GK, GK3, GLA, GLMN, GLRX3, GLUD1, GLUL, GMDS, GMPPA, GMPS, GNA11, GNAI1, GNAI2, GNAI3, GNAQ, GNAS, GNL1, GNL2, GNL3, GNPDA1, GOLGA2, GOPC, GOT1, GOT2, GPD1L, GPD2, GPHN, GPI, GPKOW, GPN1, GPS1, GPX1, GRB2, GRPEL1, GRPEL2, GRSF1, GRWD1, GSN, GSPT1, GSPT2, GSR, GSTM3, GSTO1, GSTP1, GTF2I, GTF3C1, GTF3C4, GTF3C5, GTPBP1, GUSB, H1-3, H2AX, H2AZ1, H2BC12, H2BC21, H2BC26, H3C1, H4C1, HACD3, HACL2, HADH, HADHA, HADHB, HARS1, HARS2, HAT1, HAUS1, HAUS5, HAUS6, HAUS8, HBS1L, HDAC1, HDAC2, HDDC2, HDGF, HDGFL2, HDLBP, HEATR5B, HECTD1, HECTD3, HELLS, HEXA, HEXB, HEXIM1, HGH1, HK1, HK2, HLA-A, HLA-B, HLA-C, HMGCS1, HMGN2, HNRNPA1, HNRNPA2B1, HNRNPA3, HNRNPAB, HNRNPC, HNRNPD, HNRNPDL, HNRNPF, HNRNPH1, HNRNPK, HNRNPL, HNRNPM, HNRNPR, HNRNPU, HNRNPUL1, HNRNPUL2, HPF1, HPRT1, HRNR, HSD17B10, HSD17B12, HSD17B4, HSDL1, HSDL2, HSP90AA1, HSP90AB1, HSP90B1, HSPA14, HSPA1A, HSPA2, HSPA4, HSPA4L, HSPA5, HSPA6, HSPA8, HSPA9, HSPB1, HSPBP1, HSPD1, HSPE1, HSPH1, HTATSF1, HTRA1, HTRA2, HTT, HUWE1, HYOU1, HYPK, IAH1, IARS1, IARS2, IDE, IDH1, IDH2, IDH3A, IDH3B, IFIT5, IGBP1, IGF2BP1, IGF2BP2, IGF2BP3, IKBIP, ILF3, ILKAP, IMMT, IMPDH1, IMPDH2, INF2, INTS4, IPO4, IPO5, IPO7, IPO8, IPO9, IQGAP1, IQSEC1, IRAK1, IRGQ, IRS4, ISYNA1, ITPA, ITPR3, IVD, JAK1, JMJD6, JMY, JUP, KARS1, KATNA1, KCTD12, KDELR1, KHSRP, KIF11, KIF1A, KIF1B, KIF2A, KIF2C, KIF4A, KIF5B, KIFBP, KLC1, KLC2, KLC4, KNTC1, KPNA2, KPNA4, KPNA6, KPNB1, KPRP, KRI1, KRT1, KRT10, KRT13, KRT14, KRT16, KRT17, KRT18, KRT19, KRT2, KRT23, KRT31, KRT33B, KRT35, KRT36, KRT5, KRT6A, KRT6B, KRT6C, KRT73, KRT76, KRT77, KRT78, KRT79, KRT8, KRT80, KRT83, KRT84, KRT9, KTN1, LAGE3, LAMB1, LAMB3, LAMC1, LANCL1, LAP3, LARP1, LARP4B, LARP7, LARS1, LARS2, LBR, LCP1, LDHA, LDHB, LETM1, LGALS3BP, LGALS7, LGMN, LIG1, LIG3, LIMA1, LLGL1, LMAN1, LMNA, LMNB1, LMNB2, LNPEP, LONP1, LPCAT1, LRBA, LRP1, LRPPRC, LRRC40, LRRC47, LRRC59, LRRFIP1, LSG1, LSM14A, LSR, LTA4H, LTN1, LTV1, LUC7L, LUC7L2, LUC7L3, LYN, LYZ, MACF1, MAD2L1, MAGED2, MAGT1, MALSU1, MALT1, MAN2B1, MAOA, MAP1B, MAP1S, MAP2K1, MAP2K2, MAP4, MAP7, MAPK1, MAPK3, MAPRE1, MARCKS, MAT2A, MAT2B, MATR3, MCCC2, MCM2, MCM3, MCM4, MCM5, MCM6, MCM7, MCMBP, MCTS1, MDC1, MDH1, MDH2, MDN1, ME1, ME2, MED23, MESD, METTL13, METTL2B, MFN2, MIA3, MKRN2, MLEC, MLH1, MMS19, MOB2, MOCS2, MOGS, MON2, MRE11, MRI1, MRPL18, MRPL43, MRPS2, MRPS26, MRPS6, MRPS9, MRTO4, MSH2, MSH3, MSH6, MSN, MSTO1, MTA1, MTA2, MTA3, MTAP, MTDH, MTFP1, MTHFD1, MTHFD1L, MTHFD2, MTMR1, MTMR3, MTMR9, MTOR, MTPAP, MTR, MTREX, MYH10, MYH14, MYH9, MYL12B, MYL6, MYO1B, MYO1C, MYO1D, MYO5A, MYO5B, MYO6, NAA10, NAA15, NAA16, NAA30, NAA35, NACA, NACC1, NAE1, NAMPT, NAP1L1, NAP1L4, NAPA, NARS1, NASP, NCAPD2, NCAPG, NCAPH, NCAPH2, NCBP2, NCDN, NCKAP1, NCLN, NDRG1, NDUFA10, NDUFA9, NDUFAF3, NDUFB10, NDUFS1, NDUFS2, NDUFS3, NDUFV2, NECAP2, NEK9, NELFB, NELFE, NEMP1, NEU1, NFKB2, NHERF1, NHLRC2, NIBAN1, NID1, NIF3L1, NME1, NMT1, NNT, NOB1, NOL11, NOMO2, NONO, NOP56, NPEPPS, NPLOC4, NPM1, NRAS, NRDC, NSF, NSFL1C, NSUN2, NT5C2, NT5DC2, NUCB1, NUCLEOLIN, NUDC, NUDT4, NUDT5, NUMA1, NUP107, NUP133, NUP155, NUP210, NUP50, NUP93, NXF1, OAT, OCRL, ODR4, OGA, OGFR, OGT, OLA1, OPA1, OPTN, OS9, OSBP, OSBPL1A, OSBPL8, OSGEP, OTUB1, OTULIN, OXCT1, P3H1, P3H3, P3H4, P4HA1, P4HA2, P4HB, PA2G4, PABPC1, PABPC4, PAFAH1B1, PAICS, PAIP1, PAIP2, PAK4, PAPSS2, PARG, PARK7, PARP1, PARP2, PATL1, PBXIP1, PCBD1, PCBP1, PCBP2, PCDHGC3, PCK2, PCMT1, PCNA, PCSK5, PCSK6, PDAP1, PDCD2L, PDCD4, PDCD5, PDCD6IP, PDCL, PDHA1, PDHB, PDHX, PDIA3, PDIA4, PDIA6, PDK3, PDLIM5, PDS5A, PDXDC1, PDXP, PEF1, PEG10, PELO, PEPD, PES1, PFAS, PFDN1, PFDN2, PFKFB2, PFKFB3, PFKL, PFKM, PFKP, PFN1, PFN2, PGAM5, PGD, PGK1, PGM2L1, PGM3, PGP, PGRMC1, PHAX, PHB1, PHB2, PHF5A, PHF6, PHGDH, PI4KA, PIK3R4, PIP4K2A, PIP4K2B, PIP4K2C, PIP5K1C, PITHD1, PITPNB, PITRM1, PJA2, PKM, PKN2, PKP1, PLAA, PLBD2, PLD3, PLEC, PLEKHA1, PLOD1, PLOD2, PLOD3, PLS3, PLXNB2, PM20D2, PML, PMM2, PMPCA, PMPCB, PMVK, PNO1, PNP, PNPLA6, PNPT1, POF1B, POGLUT2, POLA1, POLD1, POLDIP2, POLE, POLR1C, POLR2B, POLR2C, POLR2E, POLR2H, POLRMT, POP1, POR, POTEJ, PPA1, PPAN, PPAT, PPIA, PPIB, PPID, PPIL4, PPIP5K1, PPM1A, PPM1B, PPM1G, PPME1, PPP1CA, PPP1CC, PPP1R12A, PPP1R7, PPP2CB, PPP2R1A, PPP2R1B, PPP2R2A, PPP3CA, PPP3CB, PPP4C, PPP4R1, PPP4R2, PPP5C, PPP6C, PPP6R1, PPP6R3, PRC1, PRDX1, PRDX2, PRDX3, PRDX4, PRDX6, PREP, PRKAA1, PRKACA, PRKACB, PRKAR1A, PRKAR2A, PRKCD, PRKCSH, PRKDC, PRKRA, PRMT1, PRMT5, PRPF31, PRPF4, PRPF40A, PRPF6, PRPF8, PRPS1, PRPS2, PRPSAP1, PRPSAP2, PRRC2C, PSAT1, PSEN2, PSMA1, PSMA2, PSMA3, PSMA4, PSMA5, PSMA6, PSMA7, PSMB1, PSMB2, PSMB3, PSMB4, PSMB5, PSMB6, PSMB7, PSMC1, PSMC2, PSMC3, PSMC4, PSMC5, PSMC6, PSMD1, PSMD11, PSMD12, PSMD13, PSMD14, PSMD2, PSMD3, PSMD4, PSMD5, PSMD6, PSMD7, PSMD8, PSME2, PSME3, PSME3IP1, PSPC1, PTBP1, PTCD3, PTGES2, PTMA, PTPN1, PTPN11, PTPN12, PTTG1, PUF60, PUM1, PUS1, PUS7, PYGB, PYGL, QNG1, QPCTL, QSOX2, QTRT2, RAB10, RAB11A, RAB11B, RAB11FIP1, RAB13, RAB14, RAB18, RAB1A, RAB21, RAB2B, RAB30, RAB32, RAB33B, RAB35, RAB3D, RAB3GAP1, RAB3GAP2, RAB4A, RAB5A, RAB5B, RAB5C, RAB6A, RAB6B, RAB7A, RAB9A, RABEP1, RABGGTA, RABL6, RAC2, RACGAP1, RACK1, RAD23B, RAD50, RAN, RANBP1, RANBP2, RANBP3, RANBP9, RANGAP1, RAP1B, RAP2B, RARS1, RBBP4, RBBP7, RBM10, RBM12, RBM14, RBM17, RBM22, RBM25, RBM3, RBM39, RBM4, RBMX, RCC2, RCN1, RCN2, RDH11, RDH14, RDX, RECQL, RELA, RELCH, RFC1, RFC2, RFC3, RFC4, RFC5, RHEB, RHOA, RHOC, RHOG, RIF1, RIOK1, RIOK2, RIOX1, RIPK1, RMDN3, RNF126, RNF20, RNF213, RNF220, RNF40, RNGTT, RNH1, RNMT, RNPEP, RO60, ROCK1, ROCK2, RPA1, RPIA, RPL10, RPL10A, RPL11, RPL12, RPL13, RPL13A, RPL14, RPL15, RPL17, RPL18, RPL18A, RPL19, RPL21, RPL22, RPL23, RPL23A, RPL24, RPL26, RPL27A, RPL28, RPL3, RPL30, RPL31, RPL34, RPL35, RPL35A, RPL36, RPL36A, RPL36AL, RPL4, RPL5, RPL6, RPL7, RPL7A, RPL8, RPL9, RPLP0, RPN1, RPN2, RPP30, RPP38, RPS11, RPS12, RPS13, RPS14, RPS15A, RPS16, RPS17, RPS18, RPS19, RPS2, RPS20, RPS21, RPS24, RPS25, RPS26, RPS27, RPS27A, RPS28, RPS3, RPS3A, RPS4X, RPS5, RPS6, RPS7, RPS8, RPS9, RPSA, RRAGA, RRAS2, RRBP1, RRM1, RRM2, RRP1, RSL1D1, RTCA, RTCB, RUFY1, RUVBL1, RUVBL2, S100A7, S100A8, S100A9, SACM1L, SAE1, SAFB, SAFB2, SAMHD1, SAR1A, SAR1B, SARM1, SARS2, SART3, SATB2, SBDS, SBF1, SCAMP3, SCFD1, SCIN, SCRIB, SCRN1, SCYL2, SDF2, SDF2L1, SDF4, SDHA, SDHB, SEC11A, SEC13, SEC22B, SEC23A, SEC23B, SEC23IP, SEC24A, SEC24C, SEC31A, SEC61A1, SEC63, SEL1L, SEMA3C, SERBP1, SERPINB1, SERPINB12, SERPINB6, SERPINH1, SET, SF3A1, SF3A2, SF3A3, SF3B1, SF3B2, SF3B3, SF3B6, SFN, SFPQ, SFXN1, SFXN4, SH3GL1, SH3GLB1, SH3GLB2, SHMT1, SHMT2, SHTN1, SIGMAR1, SIN3A, SIRAL1, SIRT1, SKIC2, SKIC3, SKIC8, SKP1, SLAIN2, SLC16A1, SLC1A5, SLC25A1, SLC25A10, SLC25A11, SLC25A13, SLC25A20, SLC25A3, SLC25A4, SLC25A5, SLC25A6, SLC27A4, SLC2A1, SLC30A7, SLC35B2, SLC39A10, SLC39A7, SLC3A2, SLC4A1AP, SLFN11, SLK, SMARCA4, SMARCA5, SMARCB1, SMARCC1, SMARCC2, SMARCE1, SMC1A, SMC2, SMC3, SMC4, SMCHD1, SMN1, SMS, SND1, SNRNP200, SNRNP40, SNRNP70, SNRPA, SNRPA1, SNRPB, SNRPD1, SNRPD2, SNRPD3, SNRPE, SNX27, SNX6, SNX9, SOD1, SORD, SPAG5, SPAG9, SPART, SPCS2, SPIN1, SPINDOC, SPTAN1, SPTBN1, SPTBN2, SPTLC1, SRC, SRM, SRP68, SRP72, SRP9, SRPK1, SRPRA, SRPRB, SRRM2, SRRT, SRSF1, SRSF2, SRSF3, SRSF5, SRSF6, SRSF7, SRSF9, SSB, SSBP1, SSR4, SSRP1, SSU72, STAT1, STAT3, STIP1, STK38, STK38L, STMN1, STOM, STOML2, STRAP, STRN, STT3A, STT3B, STUB1, STXBP2, STXBP3, SUB1, SUCLG2, SUGT1, SULT1A3, SUMF2, SUMO2, SUPT16H, SUPT5H, SURF4, SURF6, SYNCRIP, SYNGR2, SYNRG, TAB1, TACC1, TACC3, TAF15, TAGLN2, TALDO1, TARDBP, TARS1, TARS2, TBC1D15, TBC1D4, TBCA, TBCB, TBCD, TBCE, TBL2, TBL3, TCEA1, TCERG1, TCP1, TECR, TES, TFAM, TFG, TFRC, TG, TGM1, TGM3, THADA, THBS1, THEM6, THOC2, THOC5, THOP1, THRAP3, THUMPD1, THUMPD3, TIMM21, TIMM44, TIMM50, TIPRL, TJP2, TK1, TKFC, TKT, TLE3, TLN1, TMED10, TMED4, TMED7, TMED9, TMEM11, TMOD3, TMPO, TMX1, TMX2, TMX3, TNPO1, TOMM20, TOMM40, TOMM70, TOP2A, TOP2B, TOR1A, TOR1AIP2, TOR1B, TP53BP1, TPI1, TPM1, TPM3, TPM4, TPP2, TRAP1, TRAPPC3, TRAPPC5, TRAPPC8, TRIM21, TRIM25, TRIM28, TRIP11, TRIP12, TRIP13, TRIP6, TRMT1, TRMT112, TRMT1L, TRMT2A, TRMT6, TRUB1, TSFM, TSLIG3A, TSLIG3B, TSN, TSNAX, TSR1, TST, TTC1, TTC13, TTC27, TTC4, TTF2, TTK, TTLL12, TUBA1A, TUBA1B, TUBA1C, TUBA4A, TUBB, TUBB2A, TUBB2B, TUBB3, TUBB4A, TUBB4B, TUBB6, TUBG1, TUBGCP2, TUFM, TUT4, TWF1, TXLNA, TXLNG, TXN, TXNDC5, TXNL1, TYMS, TYSND1, U2AF1, U2SURP, UBA1, UBA2, UBA3, UBA6, UBAC2, UBE2E2, UBE2K, UBE2M, UBE2N, UBE2NL, UBE2O, UBE2Q1, UBE2R2, UBE4B, UBR4, UBR5, UBR7, UBXN1, UCK2, UCKL1, UFD1, UFL1, UGDH, UGGT1, UGGT2, UHRF1, UMPS, UNC45A, UPF1, UQCRC1, UQCRC2, UQCRFS1, URGCP, URI1, USO1, USP11, USP14, USP15, USP19, USP24, USP34, USP47, USP5, USP7, USP9X, VARS1, VBP1, VCL, VCP, VDAC1, VDAC2, VDAC3, VIM, VPS16, VPS26A, VPS26B, VPS35, VPS4B, VPS50, VPS51, VPS52, VRK1, WARS1, WASF2, WDR1, WDR18, WDR26, WDR37, WDR41, WDR44, WDR45, WDR62, WDR77, WDR81, XAB2, XIAP, XPO1, XPO5, XPO7, XPOT, XRCC5, XRCC6, YARS1, YARS2, YBX1, YBX3, YES1, YTHDC2, YWHAB, YWHAE, YWHAG, YWHAH, YWHAQ, YWHAZ, YY1, ZC3H15, ZC3HAV1, ZFYVE16, ZMPSTE24, ZNF598, ZNF622, ZNHIT6, ZRANB2, ZW10, ZZEF1

Column: mmc4.xlsx-7-WT_-_Summary-Unnamed_1
Caption: Supplemental Table S3
Genes (1886): AAAS, AACS, AARS1, AARS2, AASS, ABCB1, ABCB7, ABCD3, ABCE1, ABCF1, ABCF2, ABCF3, ABHD10, ABRAXAS2, ACAA2, ACACA, ACAD9, ACADM, ACADSB, ACADVL, ACAT1, ACAT2, ACBD3, ACIN1, ACLY, ACO2, ACOT7, ACOT8, ACP1, ACSL3, ACTA2, ACTB, ACTBL2, ACTL6A, ACTN1, ACTN4, ACTR1A, ACTR2, ACTR3, ADAMTS1, ADAR, ADAT3, ADRM1, ADSL, ADSS2, AFG2B, AFG3L2, AGPAT1, AGPS, AGRN, AHCY, AHCYL1, AHSA1, AHSG, AIFM1, AIMP1, AIMP2, AK1, AK2, AK6, AKAP12, AKAP8, AKT2, AKT3, ALB, ALDH16A1, ALDH18A1, ALDH1A2, ALDH1B1, ALDH4A1, ALDH7A1, ALDH9A1, ALDOA, ALG1, ALOX12B, ALYREF, AMPD2, ANAPC7, ANK2, ANK3, ANKHD1, ANKLE2, ANKRD17, ANKRD52, ANLN, ANP32A, ANP32B, ANXA1, ANXA11, ANXA2, ANXA3, ANXA4, ANXA5, ANXA6, ANXA7, AP1B1, AP1G1, AP1M1, AP1S2, AP2M1, AP3B1, AP3B2, AP3D1, APEX1, API5, APMAP, APPL1, APRT, ARCN1, ARF3, ARF5, ARFGAP3, ARG1, ARGLU1, ARHGAP17, ARHGAP21, ARHGDIA, ARHGEF1, ARHGEF2, ARHGEF5, ARIH1, ARIH2, ARL2, ARL3, ARL6IP5, ARL8B, ARMC6, ARPC1A, ARPC2, ARPC3, ARPC4, AS3MT, ASAH1, ASCC3, ASNS, ASPH, ASPSCR1, ATAD3A, ATAD3B, ATG4B, ATIC, ATL2, ATP13A1, ATP1A1, ATP1B3, ATP2A2, ATP2B1, ATP2B4, ATP5F1A, ATP5F1B, ATP5F1C, ATP5F1D, ATP5F1E, ATP5IF1, ATP6V1A, ATP6V1B2, ATP6V1E1, ATPAF2, ATXN10, ATXN2L, AUP1, AVEN, AZGP1, BABAM1, BAG2, BAG3, BCAP31, BCAT1, BCCIP, BCL10, BCLAF1, BCR, BCS1L, BIRC6, BLM, BLVRA, BMP1, BMS1, BOD1L1, BOLA2, BPNT1, BRAT1, BRIP1, BSG, BTAF1, BTF3, BUB1B, BUB3, BYSL, BZW1, BZW2, C1QBP, CA2, CACYBP, CAD, CALD1, CALM1, CALML3, CALML5, CALR, CALU, CAMK1D, CAND1, CANX, CAP1, CAP2, CAPN1, CAPN2, CAPRIN1, CAPZA1, CAPZA2, CAPZB, CARM1, CASP14, CASP3, CASP8, CAST, CAT, CBR1, CBS, CBX3, CC2D1A, CCAR2, CCDC12, CCDC124, CCDC47, CCDC50, CCDC6, CCPG1, CCT2, CCT3, CCT4, CCT5, CCT6A, CCT7, CCT8, CD2BP2, CDC123, CDC34, CDC37, CDC42BPB, CDK1, CDK2, CDK4, CDK5RAP3, CDK6, CDK9, CDKN2A, CDS2, CFAP20, CFL1, CFL2, CHAF1A, CHCHD3, CHD1L, CHD4, CHERP, CHID1, CHM, CHORDC1, CHPF2, CHTF18, CHUK, CIAO1, CIAPIN1, CIRBP, CKAP4, CKAP5, CKB, CKMT1A, CLASP1, CLASP2, CLCC1, CLIC1, CLIC4, CLNS1A, CLPB, CLPP, CLPTM1L, CLPX, CLTA, CLTC, CLU, CLUH, CMAS, CMBL, CMPK1, CNBP, CNDP2, CNOT1, CNOT12, CNP, CNPY2, COCH, COLGALT1, COMT, COPA, COPB1, COPB2, COPE, COPG1, COPG2, COPRS, COPS2, COPS3, COPS4, COPS5, COPS6, COPS7A, COPS7B, COPS8, CORO1C, COTL1, COX4I1, COX5A, COXFA4, CPNE1, CPNE3, CPOX, CPSF2, CPSF3, CPSF6, CPVL, CRELD2, CRLF3, CROCC, CRTAP, CS, CSDE1, CSE1L, CSK, CSNK2A2, CSNK2B, CSTA, CSTF2T, CSTF3, CTBP2, CTDP1, CTNNA1, CTNND1, CTPS1, CTSD, CTSZ, CTTN, CTU2, CUL1, CUL2, CUL3, CUL4B, CUL5, CWF19L1, CYB5R3, CYFIP1, CYFIP2, CYRIB, DAD1, DARS1, DARS2, DBN1, DBNL, DCAF5, DCAF6, DCAF7, DCD, DCPS, DCTN1, DCTN2, DCTPP1, DCXR, DDB1, DDOST, DDT, DDX1, DDX17, DDX19B, DDX20, DDX21, DDX23, DDX39A, DDX39B, DDX3X, DDX42, DDX46, DDX47, DDX5, DDX6, DEK, DENND4A, DENR, DERA, DFFA, DHCR24, DHCR7, DHFR, DHRS7, DHRS7B, DHX15, DHX16, DHX30, DHX36, DHX38, DHX57, DHX9, DIABLO, DIAPH1, DICER1, DIS3, DLD, DLGAP5, DLST, DNAJA1, DNAJA2, DNAJA3, DNAJB1, DNAJB11, DNAJB12, DNAJB6, DNAJC10, DNAJC11, DNAJC2, DNAJC3, DNAJC7, DNAJC9, DNM1L, DNM2, DNMT1, DOCK11, DOCK4, DOCK7, DPH2, DPM1, DPP9, DPY19L1, DPYSL2, DPYSL3, DPYSL5, DRG1, DRG2, DSC1, DSC2, DSG1, DSG2, DSP, DTL, DTYMK, DUSP3, DUT, DYNC1H1, DYNC1I2, EBNA1BP2, ECD, ECE2, ECH1, ECHS1, ECPAS, EDC4, EDEM3, EEA1, EEF1A1, EEF1B2, EEF1D, EEF1E1, EEF1G, EEF2, EEF2K, EFTUD2, EHD4, EIF1AX, EIF2AK2, EIF2B2, EIF2B3, EIF2B4, EIF2B5, EIF2S1, EIF2S2, EIF2S3, EIF3A, EIF3B, EIF3C, EIF3CL, EIF3D, EIF3E, EIF3F, EIF3G, EIF3H, EIF3I, EIF3K, EIF3L, EIF3M, EIF4A1, EIF4A3, EIF4B, EIF4G1, EIF4G2, EIF4G3, EIF4H, EIF5, EIF5A, EIF5B, EIF6, ELAC2, ELAVL1, ELMO2, ELP1, ELP3, ELP4, EMC1, EMC2, EMC3, EMC4, EMD, EML4, ENAH, ENO1, EOGT, EPB41L2, EPB41L3, EPHX1, EPPK1, EPRS1, EPS15, ERAP1, ERCC6L, ERLEC1, ERLIN1, ERLIN2, ERO1A, ERO1B, ERP29, ERP44, ESYT1, ESYT2, ETF1, ETFA, ETFB, EXOC1, EXOC2, EXOC4, EXOC8, EZR, FABP5, FAF1, FAF2, FAM120B, FANCI, FARSA, FARSB, FASN, FBXO2, FBXO22, FBXO30, FBXO9, FDFT1, FDXR, FEN1, FERMT2, FH, FIBP, FKBP10, FKBP3, FKBP4, FKBP5, FKBP8, FKBP9, FLG2, FLII, FLNA, FLNB, FLOT1, FLOT2, FMR1, FNBP1, FOXRED2, FSCN1, FTO, FUBP1, FUCA2, FUS, FXR1, FXR2, G3BP1, G6PD, GABPA, GALK1, GANAB, GAPDH, GAPVD1, GART, GBF1, GCLM, GCN1, GDI2, GEMIN4, GEMIN5, GEMIN6, GEMIN8, GFM1, GFPT1, GGCT, GGH, GIGYF2, GK, GK3, GLA, GLMN, GLRX3, GLUD1, GLUL, GMDS, GMPPA, GMPS, GNA11, GNAI1, GNAI2, GNAI3, GNAQ, GNAS, GNL1, GNL2, GNL3, GNPDA1, GOLGA2, GOPC, GOT1, GOT2, GPD1L, GPD2, GPHN, GPI, GPKOW, GPN1, GPS1, GPX1, GRB2, GRPEL1, GRPEL2, GRSF1, GRWD1, GSN, GSPT1, GSPT2, GSR, GSTM3, GSTO1, GSTP1, GTF2I, GTF3C1, GTF3C4, GTF3C5, GTPBP1, GUSB, H1-3, H2AX, H2AZ1, H2BC12, H2BC21, H2BC26, H3C1, H4C1, HACD3, HACL2, HADH, HADHA, HADHB, HARS1, HARS2, HAT1, HAUS1, HAUS5, HAUS6, HAUS8, HBS1L, HDAC1, HDAC2, HDDC2, HDGF, HDGFL2, HDLBP, HEATR5B, HECTD1, HECTD3, HELLS, HEXA, HEXB, HEXIM1, HGH1, HK1, HK2, HLA-A, HLA-B, HLA-C, HMGCS1, HMGN2, HNRNPA1, HNRNPA2B1, HNRNPA3, HNRNPAB, HNRNPC, HNRNPD, HNRNPDL, HNRNPF, HNRNPH1, HNRNPK, HNRNPL, HNRNPM, HNRNPR, HNRNPU, HNRNPUL1, HNRNPUL2, HPF1, HPRT1, HRNR, HSD17B10, HSD17B12, HSD17B4, HSDL1, HSDL2, HSP90AA1, HSP90AB1, HSP90B1, HSPA14, HSPA1A, HSPA2, HSPA4, HSPA4L, HSPA5, HSPA6, HSPA8, HSPA9, HSPB1, HSPBP1, HSPD1, HSPE1, HSPH1, HTATSF1, HTRA1, HTRA2, HTT, HUWE1, HYOU1, HYPK, IAH1, IARS1, IARS2, IDE, IDH1, IDH2, IDH3A, IDH3B, IFIT5, IGBP1, IGF2BP1, IGF2BP2, IGF2BP3, IKBIP, ILF3, ILKAP, IMMT, IMPDH1, IMPDH2, INF2, INTS4, IPO4, IPO5, IPO7, IPO8, IPO9, IQGAP1, IQSEC1, IRAK1, IRGQ, IRS4, ISYNA1, ITPA, ITPR3, IVD, JAK1, JMJD6, JMY, JUP, KARS1, KATNA1, KCTD12, KDELR1, KHSRP, KIF11, KIF1A, KIF1B, KIF2A, KIF2C, KIF4A, KIF5B, KIFBP, KLC1, KLC2, KLC4, KNTC1, KPNA2, KPNA4, KPNA6, KPNB1, KPRP, KRI1, KRT1, KRT10, KRT13, KRT14, KRT16, KRT17, KRT18, KRT19, KRT2, KRT23, KRT31, KRT33B, KRT35, KRT36, KRT5, KRT6A, KRT6B, KRT6C, KRT73, KRT76, KRT77, KRT78, KRT79, KRT8, KRT80, KRT83, KRT84, KRT9, KTN1, LAGE3, LAMB1, LAMB3, LAMC1, LANCL1, LAP3, LARP1, LARP4B, LARP7, LARS1, LARS2, LBR, LCP1, LDHA, LDHB, LETM1, LGALS3BP, LGALS7, LGMN, LIG1, LIG3, LIMA1, LLGL1, LMAN1, LMNA, LMNB1, LMNB2, LNPEP, LONP1, LPCAT1, LRBA, LRP1, LRPPRC, LRRC40, LRRC47, LRRC59, LRRFIP1, LSG1, LSM14A, LSR, LTA4H, LTN1, LTV1, LUC7L, LUC7L2, LUC7L3, LYN, LYZ, MACF1, MAD2L1, MAGED2, MAGT1, MALSU1, MALT1, MAN2B1, MAOA, MAP1B, MAP1S, MAP2K1, MAP2K2, MAP4, MAP7, MAPK1, MAPK3, MAPRE1, MARCKS, MAT2A, MAT2B, MATR3, MCCC2, MCM2, MCM3, MCM4, MCM5, MCM6, MCM7, MCMBP, MCTS1, MDC1, MDH1, MDH2, MDN1, ME1, ME2, MED23, MESD, METTL13, METTL2B, MFN2, MIA3, MKRN2, MLEC, MLH1, MMS19, MOB2, MOCS2, MOGS, MON2, MRE11, MRI1, MRPL18, MRPL43, MRPS2, MRPS26, MRPS6, MRPS9, MRTO4, MSH2, MSH3, MSH6, MSN, MSTO1, MTA1, MTA2, MTA3, MTAP, MTDH, MTFP1, MTHFD1, MTHFD1L, MTHFD2, MTMR1, MTMR3, MTMR9, MTOR, MTPAP, MTR, MTREX, MYH10, MYH14, MYH9, MYL12B, MYL6, MYO1B, MYO1C, MYO1D, MYO5A, MYO5B, MYO6, NAA10, NAA15, NAA16, NAA30, NAA35, NACA, NACC1, NAE1, NAMPT, NAP1L1, NAP1L4, NAPA, NARS1, NASP, NCAPD2, NCAPG, NCAPH, NCAPH2, NCBP2, NCDN, NCKAP1, NCLN, NDRG1, NDUFA10, NDUFA9, NDUFAF3, NDUFB10, NDUFS1, NDUFS2, NDUFS3, NDUFV2, NECAP2, NEK9, NELFB, NELFE, NEMP1, NEU1, NFKB2, NHERF1, NHLRC2, NIBAN1, NID1, NIF3L1, NME1, NMT1, NNT, NOB1, NOL11, NOMO2, NONO, NOP56, NPEPPS, NPLOC4, NPM1, NRAS, NRDC, NSF, NSFL1C, NSUN2, NT5C2, NT5DC2, NUCB1, NUCLEOLIN, NUDC, NUDT4, NUDT5, NUMA1, NUP107, NUP133, NUP155, NUP210, NUP50, NUP93, NXF1, OAT, OCRL, ODR4, OGA, OGFR, OGT, OLA1, OPA1, OPTN, OS9, OSBP, OSBPL1A, OSBPL8, OSGEP, OTUB1, OTULIN, OXCT1, P3H1, P3H3, P3H4, P4HA1, P4HA2, P4HB, PA2G4, PABPC1, PABPC4, PAFAH1B1, PAICS, PAIP1, PAIP2, PAK4, PAPSS2, PARG, PARK7, PARP1, PARP2, PATL1, PBXIP1, PCBD1, PCBP1, PCBP2, PCDHGC3, PCK2, PCMT1, PCNA, PCSK5, PCSK6, PDAP1, PDCD2L, PDCD4, PDCD5, PDCD6IP, PDCL, PDHA1, PDHB, PDHX, PDIA3, PDIA4, PDIA6, PDK3, PDLIM5, PDS5A, PDXDC1, PDXP, PEF1, PEG10, PELO, PEPD, PES1, PFAS, PFDN1, PFDN2, PFKFB2, PFKFB3, PFKL, PFKM, PFKP, PFN1, PFN2, PGAM5, PGD, PGK1, PGM2L1, PGM3, PGP, PGRMC1, PHAX, PHB1, PHB2, PHF5A, PHF6, PHGDH, PI4KA, PIK3R4, PIP4K2A, PIP4K2B, PIP4K2C, PIP5K1C, PITHD1, PITPNB, PITRM1, PJA2, PKM, PKN2, PKP1, PLAA, PLBD2, PLD3, PLEC, PLEKHA1, PLOD1, PLOD2, PLOD3, PLS3, PLXNB2, PM20D2, PML, PMM2, PMPCA, PMPCB, PMVK, PNO1, PNP, PNPLA6, PNPT1, POF1B, POGLUT2, POLA1, POLD1, POLDIP2, POLE, POLR1C, POLR2B, POLR2C, POLR2E, POLR2H, POLRMT, POP1, POR, POTEJ, PPA1, PPAN, PPAT, PPIA, PPIB, PPID, PPIL4, PPIP5K1, PPM1A, PPM1B, PPM1G, PPME1, PPP1CA, PPP1CC, PPP1R12A, PPP1R7, PPP2CB, PPP2R1A, PPP2R1B, PPP2R2A, PPP3CA, PPP3CB, PPP4C, PPP4R1, PPP4R2, PPP5C, PPP6C, PPP6R1, PPP6R3, PRC1, PRDX1, PRDX2, PRDX3, PRDX4, PRDX6, PREP, PRKAA1, PRKACA, PRKACB, PRKAR1A, PRKAR2A, PRKCD, PRKCSH, PRKDC, PRKRA, PRMT1, PRMT5, PRPF31, PRPF4, PRPF40A, PRPF6, PRPF8, PRPS1, PRPS2, PRPSAP1, PRPSAP2, PRRC2C, PSAT1, PSEN2, PSMA1, PSMA2, PSMA3, PSMA4, PSMA5, PSMA6, PSMA7, PSMB1, PSMB2, PSMB3, PSMB4, PSMB5, PSMB6, PSMB7, PSMC1, PSMC2, PSMC3, PSMC4, PSMC5, PSMC6, PSMD1, PSMD11, PSMD12, PSMD13, PSMD14, PSMD2, PSMD3, PSMD4, PSMD5, PSMD6, PSMD7, PSMD8, PSME2, PSME3, PSME3IP1, PSPC1, PTBP1, PTCD3, PTGES2, PTMA, PTPN1, PTPN11, PTPN12, PTTG1, PUF60, PUM1, PUS1, PUS7, PYGB, PYGL, QNG1, QPCTL, QSOX2, QTRT2, RAB10, RAB11A, RAB11B, RAB11FIP1, RAB13, RAB14, RAB18, RAB1A, RAB21, RAB2B, RAB30, RAB32, RAB33B, RAB35, RAB3D, RAB3GAP1, RAB3GAP2, RAB4A, RAB5A, RAB5B, RAB5C, RAB6A, RAB6B, RAB7A, RAB9A, RABEP1, RABGGTA, RABL6, RAC2, RACGAP1, RACK1, RAD23B, RAD50, RAN, RANBP1, RANBP2, RANBP3, RANBP9, RANGAP1, RAP1B, RAP2B, RARS1, RBBP4, RBBP7, RBM10, RBM12, RBM14, RBM17, RBM22, RBM25, RBM3, RBM39, RBM4, RBMX, RCC2, RCN1, RCN2, RDH11, RDH14, RDX, RECQL, RELA, RELCH, RFC1, RFC2, RFC3, RFC4, RFC5, RHEB, RHOA, RHOC, RHOG, RIF1, RIOK1, RIOK2, RIOX1, RIPK1, RMDN3, RNF126, RNF20, RNF213, RNF220, RNF40, RNGTT, RNH1, RNMT, RNPEP, RO60, ROCK1, ROCK2, RPA1, RPIA, RPL10, RPL10A, RPL11, RPL12, RPL13, RPL13A, RPL14, RPL15, RPL17, RPL18, RPL18A, RPL19, RPL21, RPL22, RPL23, RPL23A, RPL24, RPL26, RPL27A, RPL28, RPL3, RPL30, RPL31, RPL34, RPL35, RPL35A, RPL36, RPL36A, RPL36AL, RPL4, RPL5, RPL6, RPL7, RPL7A, RPL8, RPL9, RPLP0, RPN1, RPN2, RPP30, RPP38, RPS11, RPS12, RPS13, RPS14, RPS15A, RPS16, RPS17, RPS18, RPS19, RPS2, RPS20, RPS21, RPS24, RPS25, RPS26, RPS27, RPS27A, RPS28, RPS3, RPS3A, RPS4X, RPS5, RPS6, RPS7, RPS8, RPS9, RPSA, RRAGA, RRAS2, RRBP1, RRM1, RRM2, RRP1, RSL1D1, RTCA, RTCB, RUFY1, RUVBL1, RUVBL2, S100A7, S100A8, S100A9, SACM1L, SAE1, SAFB, SAFB2, SAMHD1, SAR1A, SAR1B, SARM1, SARS2, SART3, SATB2, SBDS, SBF1, SCAMP3, SCFD1, SCIN, SCRIB, SCRN1, SCYL2, SDF2, SDF2L1, SDF4, SDHA, SDHB, SEC11A, SEC13, SEC22B, SEC23A, SEC23B, SEC23IP, SEC24A, SEC24C, SEC31A, SEC61A1, SEC63, SEL1L, SELENOF, SEMA3C, SERBP1, SERPINB1, SERPINB12, SERPINB6, SERPINH1, SET, SF3A1, SF3A2, SF3A3, SF3B1, SF3B2, SF3B3, SF3B6, SFN, SFPQ, SFXN1, SFXN4, SH3GL1, SH3GLB1, SH3GLB2, SHMT1, SHMT2, SHTN1, SIGMAR1, SIN3A, SIRAL1, SIRT1, SKIC2, SKIC3, SKIC8, SKP1, SLAIN2, SLC16A1, SLC1A5, SLC25A1, SLC25A10, SLC25A11, SLC25A13, SLC25A20, SLC25A3, SLC25A4, SLC25A5, SLC25A6, SLC27A4, SLC2A1, SLC30A7, SLC35B2, SLC39A10, SLC39A7, SLC3A2, SLC4A1AP, SLFN11, SLK, SMARCA4, SMARCA5, SMARCB1, SMARCC1, SMARCC2, SMARCE1, SMC1A, SMC2, SMC3, SMC4, SMCHD1, SMN1, SMS, SND1, SNRNP200, SNRNP40, SNRNP70, SNRPA, SNRPA1, SNRPB, SNRPD1, SNRPD2, SNRPD3, SNRPE, SNX27, SNX6, SNX9, SOD1, SORD, SPAG5, SPAG9, SPART, SPCS2, SPIN1, SPINDOC, SPTAN1, SPTBN1, SPTBN2, SPTLC1, SRC, SRM, SRP68, SRP72, SRP9, SRPK1, SRPRA, SRPRB, SRRM2, SRRT, SRSF1, SRSF2, SRSF3, SRSF5, SRSF6, SRSF7, SRSF9, SSB, SSBP1, SSR4, SSRP1, SSU72, STAT1, STAT3, STIP1, STK38, STK38L, STMN1, STOM, STOML2, STRAP, STRN, STT3A, STT3B, STUB1, STXBP2, STXBP3, SUB1, SUCLG2, SUGT1, SULT1A3, SUMF2, SUMO2, SUPT16H, SUPT5H, SURF4, SURF6, SYNCRIP, SYNGR2, SYNRG, TAB1, TACC1, TACC3, TAF15, TAGLN2, TALDO1, TARDBP, TARS1, TARS2, TBC1D15, TBC1D4, TBCA, TBCB, TBCD, TBCE, TBL2, TBL3, TCEA1, TCERG1, TCP1, TECR, TES, TFAM, TFG, TFRC, TG, TGM1, TGM3, THADA, THBS1, THEM6, THOC2, THOC5, THOP1, THRAP3, THUMPD1, THUMPD3, TIMM21, TIMM44, TIMM50, TIPRL, TJP2, TK1, TKFC, TKT, TLE3, TLN1, TMED10, TMED4, TMED7, TMED9, TMEM11, TMOD3, TMPO, TMX1, TMX2, TMX3, TNPO1, TOMM20, TOMM40, TOMM70, TOP2A, TOP2B, TOR1A, TOR1AIP2, TOR1B, TP53BP1, TPI1, TPM1, TPM3, TPM4, TPP2, TRAP1, TRAPPC3, TRAPPC5, TRAPPC8, TRIM21, TRIM25, TRIM28, TRIP11, TRIP12, TRIP13, TRIP6, TRMT1, TRMT112, TRMT1L, TRMT2A, TRMT6, TRUB1, TSFM, TSLIG3A, TSLIG3B, TSN, TSNAX, TSR1, TST, TTC1, TTC13, TTC27, TTC4, TTF2, TTK, TTLL12, TUBA1A, TUBA1B, TUBA1C, TUBA4A, TUBB, TUBB2A, TUBB2B, TUBB3, TUBB4A, TUBB4B, TUBB6, TUBG1, TUBGCP2, TUFM, TUT4, TWF1, TXLNA, TXLNG, TXN, TXNDC5, TXNL1, TYMS, TYSND1, U2AF1, U2SURP, UBA1, UBA2, UBA3, UBA6, UBAC2, UBE2E2, UBE2K, UBE2M, UBE2N, UBE2NL, UBE2O, UBE2Q1, UBE2R2, UBE4B, UBR4, UBR5, UBR7, UBXN1, UCK2, UCKL1, UFD1, UFL1, UGDH, UGGT1, UGGT2, UHRF1, UMPS, UNC45A, UPF1, UQCRC1, UQCRC2, UQCRFS1, URGCP, URI1, USO1, USP11, USP14, USP15, USP19, USP24, USP34, USP47, USP5, USP7, USP9X, VARS1, VBP1, VCL, VCP, VDAC1, VDAC2, VDAC3, VIM, VPS16, VPS26A, VPS26B, VPS35, VPS4B, VPS50, VPS51, VPS52, VRK1, WARS1, WASF2, WDR1, WDR18, WDR26, WDR37, WDR41, WDR44, WDR45, WDR62, WDR77, WDR81, XAB2, XIAP, XPO1, XPO5, XPO7, XPOT, XRCC5, XRCC6, YARS1, YARS2, YBX1, YBX3, YES1, YTHDC2, YWHAB, YWHAE, YWHAG, YWHAH, YWHAQ, YWHAZ, YY1, ZC3H15, ZC3HAV1, ZFYVE16, ZMPSTE24, ZNF598, ZNF622, ZNHIT6, ZRANB2, ZW10, ZZEF1
